Paper: PMC6396449
Source: Rummagene, which extracts columns of genes from supplementary tables. Genes are given as human symbols even where the study used another organism, and not in the table's order.

Column: 12944_2019_Article_999.nxml--lipid_metabolism-related_targets
Caption: potential lipid metabolism-related genes targeted by the above miRNAs were selected and analyzed (Table **2**)  Differentially-expressed miRNAs and their predicted targets relevant to lipid metabolismAGPAT1ACAT1LDLRFBXW7IDH1ABCA1102CPT1A10
Genes (7): AGPAT1, LDLR, ABCA1, FBXW7, ACAT1, CPT1A, IDH1
